Paper: PMC11455841
Source: Rummagene, which extracts columns of genes from supplementary tables. Genes are given as human symbols even where the study used another organism, and not in the table's order.

Column: 41398_2024_3121_MOESM1_ESM.xlsx-Supplementary_eFile1-Unnamed_1
Genes (75): ACSS2, ACTR10, AMBRA1, ANAPC5, ARHGAP1, ARID4A, ARMH4, ASTN2, ATG13, CAV2, CCDC12, CDC25A, CDKN2C, CENPW, CHST1, COL7A1, CPNE1, CREB3L1, CSPG5, DAAM1, DGKZ, DHX30, DMRTA2, EDEM2, ELP6, ENPP2, EPS15, ERGIC3, FAF1, FBXW8, GADD45G, GDF5, GPR135, HARBI1, HINT3, HRK, KDM2B, KIAA0586, KIF9, KLHL18, L3HYPDH, LEMD3, MAP1LC3A, MAP4, MDK, MORN3, MSRB3, MYH7B, NBEAL2, NCOA7, NFIX, NME6, NNMT, PSMA3, PTPN23, RFC5, RHOT1, RNF34, RNFT2, SACK1C, SCAP, SETD2, SMARCC1, TES, TESC, TIMM9, TOMM20L, TREX1, TRMT11, TRPC4AP, UQCC1, VCAN, WIF1, ZBTB16, ZNF589
